Paper: PMC3909882
Source: Rummagene, which extracts columns of genes from supplementary tables. Genes are given as human symbols even where the study used another organism, and not in the table's order.

Column: fgene-05-00015.nxml--Bgene1
Caption: al., 2010. In our study, the manually curated census gene list (Futreal et al., 200**4**)  Census cancer genes ranked by degree in all-census-pair shortest path networkOR7E104PGATA1SLC22A25LCE1EC15orf55GSX1CPNE6ZNF843P2RX6POM121L12FRMPD4HMX1NYXNPHP3-AS1MUC3AC20orf203SPRR4ADRB3FLJ40288CDH22DRD2FAM71AC20orf166-AS1
Genes (9): ATM, BRCA1, BRCA2, BRIP1, CHEK2, NBN, PTEN, RAD50, TP53

Column: fgene-05-00015.nxml--Bgene2
Genes (9): ATM, BRCA2, BRIP1, CHEK2, NBN, PALB2, PTEN, RAD50, TP53

Column: fgene-05-00015.nxml--Symbol
Genes (19): ADRB3, C20orf203, CDH22, CPNE6, DRD2, FRMPD4, GARIN4, GATA1, GSX1, HMX1, LCE1E, MUC3A, NUTM1, NYX, P2RX6, POM121L12, SLC22A25, SPRR4, ZNF843
